Gene lists read by software from the paper's tables and supplementary files (Rummagene). Names were converted to human gene symbols, whatever the organism studied; row order is not kept.

Genes (5): BDNF GAPDH GDNF MBP NGF
Column: fncel-15-799151.nxml--Gene
Caption: NGFBDNFGDNFNT3MBPGAPDH

Paper: PMC8692949
